Paper: PMC7353621
Gene lists read by software from the paper's tables and supplementary files (Rummagene). Names were converted to human gene symbols, whatever the organism studied; row order is not kept.

Column: jfb-11-00021.nxml--Blends
Caption: properties (stress at break, elongation at break, and stress at yielding) are reported in **Table 5**  Tensile properties of the films obtained from each blendF1F2F3F4F5F6F7
Genes (5): ATP5PF F2 F3 F5 F7
